Paper: PMC9948960
Gene lists read by software from the paper's tables and supplementary files (Rummagene). Names were converted to human gene symbols, whatever the organism studied; row order is not kept.

Column: media-1.xlsx-transmembrane_proteins-Supplementary_Table_1
Caption: found tetraspanins (exosome markers), cell-adhesion molecules (CAMs), transmembrane receptors, transporters, and channels (Fig. 2f, **Supplementary Table 1**)
Genes (65): ABCA1, ADAM10, APP, ATP1A1, ATP1B1, ATP1B2, ATP1B3, ATP2B4, BSG, CD109, CD14, CD63, CD81, CD9, CNTN1, CSPG4, DDR1, EDNRB, GJA1, GNAI2, GNAO1, GNB1, GNB2, GPM6A, GPRC5B, HEG1, HEPACAM, IFITM3, IGF2R, IGSF8, ITGA3, ITGA6, ITGAM, ITGAV, ITGB1, ITGB2, ITGB5, ITM2B, LDLR, LRP1, MLC1, NCAM1, NHERF1, NOTCH1, PLSCR3, PLXNB1, PLXNB2, PROM1, PTPRZ1, SLC1A3, SLC2A1, SLC38A3, SLC3A2, SLC44A1, SLC7A2, SSC5D, STAB1, THY1, TNR, TSPAN14, TSPAN6, TSPAN7, TSPAN9, TTYH1, TTYH3
